Paper: PMC4335056 (part 1 of 3)
Source: Rummagene, which extracts columns of genes from supplementary tables. Genes are given as human symbols even where the study used another organism, and not in the table's order.

Column: pone.0116726.s003.xlsx-Peptides-Unnamed_1; pone.0116726.s003.xlsx-LFQ_ratio-Unnamed_1
Caption: separately given alphabetically by gene name in S4 Table (second sheet: ‘TX100 enriched all’). **S2 Table**  TX100 Q Exactive triplicate.Data file of the comparison of the three technical repeats of the samples prepared with the TX100 method measured on the Q Exactive generated by MaxQuant. In sheet 1 (“RAW”) the raw data MaxQuant analysis output is shown with two separate sheets showing the corresponding peptide count per protein (sheet 2; “Peptides”) and the LFQ values with their calculated ratios across samples (sheet 3; “LFQ ratio”). To calculate the LFQ ratio, first the average is calculated from the three technical repeats. Whenever a protein was not identified in every single repeat, it was not considered (shown separately sorted on Twinkle-FLAG occurrence). Next to the ratio it is indicated if a change was observed (green arrow up, ≥ 2 fold increase; yellow arrow horizontal, no change; red arrow down, ≥ 2 fold decrease). Please note that all LFQ values of 0 have been replaced by 1E-12 to avoid division by 0.(XLSX)  Click here for additional data file
Genes (711): AARS1, AARS2, AASS, ACAA2, ACADM, ACADSB, ACADVL, ACAT1, ACIN1, ACLY, ACO2, ACOT13, ACOT2, ACOT7, ACOT9, ACSF2, ACSF3, ACSS1, ACTG1, ACTN1, ACTN4, ACTR3, ADD1, ADSS2, AFDN, AFG3L2, AHCY, AIFM1, AIP, AK3, AKAP12, AKR7A2, AKT2, ALDH18A1, ALDH1B1, ALDH2, ALDH4A1, ALDH5A1, ALDH6A1, ALDH7A1, ALDH9A1, ALDOA, ALG13, ANAPC1, ANKFY1, ANXA1, ANXA2, ANXA6, AP1B1, AP3B1, AP3B2, APOD, ARG1, ARG2, ARHGDIA, ASNS, ATAD3A, ATIC, ATP1A3, ATP2A2, ATP5F1A, ATP5F1B, ATP5F1C, ATP5MF-PTCD1, ATP5PB, ATP5PO, ATP6V1A, ATPAF1, AZGP1, BCAT2, BCKDHA, BCKDHB, BCKDK, BCLAF1, BUD13, C1QBP, CACYBP, CAD, CALML5, CAMSAP3, CAND1, CANX, CAP1, CAP2, CAPZA1, CAPZA2, CAPZB, CARM1, CARS2, CAT, CBR4, CBX1, CCDC175, CCDC88C, CCT2, CCT3, CCT4, CCT5, CCT6A, CCT7, CCT8, CDK1, CDSN, CEP97, CFL1, CHCHD3, CHD5, CKAP5, CKB, CLASP2, CLNS1A, CLPP, CLPX, CLTC, CLU, CNDP2, COASY, COPA, COPB2, COPS4, COQ8A, CPOX, CS, CSE1L, CSTA, CTPS1, CTSD, CTTN, CYFIP2, DAP3, DARS1, DARS2, DBN1, DCD, DCTN1, DCXR, DDOST, DDX17, DDX21, DDX39B, DDX3X, DGLUCY, DHX30, DHX9, DLAT, DLD, DLST, DMBT1, DNAH6, DNAJA3, DNAJC19, DPYSL2, DPYSL3, DSC1, DSC3, DSG1, DSP, DTD1, DYNC1H1, DYNC1I2, EARS2, ECH1, ECHS1, ECI1, ECI2, ECM1, EEF1A1, EEF1D, EEF1G, EEF2, EFTUD2, EIF2S1, EIF2S2, EIF2S3, EIF3A, EIF3B, EIF3CL, EIF3E, EIF3F, EIF3L, EIF4A1, EIF4B, EIF4G1, EIF4H, EIF5B, EIF6, ELAC2, ELAVL1, EML4, ENO1, EP300, EPB41L3, EPPK1, EPRS1, ERAL1, ERH, ERLIN1, ESD, ESYT1, ETFA, ETFB, ETFDH, EZR, FABP5, FAHD1, FAHD2A, FARSA, FARSB, FASN, FASTKD4, FBL, FDXR, FECH, FH, FKBP4, FLNA, FLNB, FSCN1, GALK1, GAPDH, GART, GATD3, GCN1, GFM1, GFM2, GFPT1, GLDC, GLMN, GLS, GLUD1, GOT2, GPHN, GRHPR, GRPEL1, GRSF1, GSR, GSTK1, GSTO1, GSTP1, GTPBP10, GUF1, H1-2, H1-4, H2AC6, H2AZ1, H2BC17, H2BC18, HADH, HADHA, HADHB, HAL, HARS2, HBB, HDHD5, HDLBP, HIBADH, HIBCH, HINT2, HK1, HMGA1, HMGCL, HNRNPA1, HNRNPA2B1, HNRNPA3, HNRNPAB, HNRNPC, HNRNPD, HNRNPH1, HNRNPK, HNRNPL, HNRNPM, HNRNPR, HNRNPU, HNRNPUL1, HNRNPUL2, HPRT1, HSD17B10, HSD17B8, HSDL2, HSP90AA1, HSP90AB1, HSP90B1, HSPA4, HSPA4L, HSPA5, HSPA8, HSPA9, HSPB1, HSPD1, HSPE1, HSPH1, IARS1, IARS2, IBA57, IDE, IDH2, IDH3A, IDH3B, IGF2BP1, IL33R, ILF2, ILF3, IMMT, IMPDH2, IPO4, IPO5, IPO8, IQGAP1, IRS4, ISYNA1, IVD, JAK1, JUP, KARS1, KCTD12, KHSRP, KIF11, KIF5B, KPLCE, KPNA2, KPNB1, KPRP, KRT18, KRT2, KYAT3, LAP3, LARP1, LARS1, LARS2, LBR, LDHA, LDHB, LETM1, LGALS3BP, LLGL1, LMNA, LONP1, LRPPRC, LRRC47, LTF, LYZ, MACROH2A1, MAP1B, MAP4, MAPK1, MAT2A, MAT2B, MATR3, MCAT, MCCC1, MCCC2, MCM2, MCM5, MCM6, MCM7, MDH1, MDH2, ME2, MIF, MIPEP, MMAB, MMUT, MOB2, MRM3, MRPL1, MRPL12, MRPL15, MRPL23, MRPL37, MRPL38, MRPL46, MRPL48, MRPL58, MRPS11, MRPS14, MRPS18B, MRPS22, MRPS23, MRPS26, MRPS27, MRPS31, MRPS35, MRPS7, MRPS9, MT-CO2, MTHFD1, MTHFD1L, MTHFD2, MTIF2, MTMR14, MTO1, MTPAP, MYCBP, MYH10, MYH9, MYO5B, NACA, NAP1L1, NASP, NCCRP1, NDUFA10, NDUFAF7, NDUFB9, NDUFS1, NDUFS2, NDUFS3, NDUFV2, NDUFV3, NFS1, NIPSNAP1, NIPSNAP2, NIT2, NLN, NME1-NME2, NMT1, NNT, NOA1, NONO, NPEPPS, NSF, NSUN2, NT5C2, NT5DC2, NT5DC3, NTPCR, NUBPL, NUCLEOLIN, NUDT19, OAT, OBSCN, OGA, OGDH, OTUD4, OXCT1, P4HB, PABPC1, PABPC4, PAICS, PARP1, PC, PCBP1, PCBP2, PCCA, PCCB, PCK2, PCNA, PDCD5, PDCD6IP, PDE12, PDHA1, PDHB, PDIA3, PDIA4, PDIA6, PDK1, PDK3, PDLIM1, PDPR, PFDN2, PFKFB2, PFKFB3, PFKL, PFKP, PGAM5, PGD, PGK1, PHB1, PHB2, PHGDH, PIP, PITRM1, PKM, PKP1, PLS3, PMPCA, PMPCB, PNPT1, POC1A, POF1B, POLDIP2, POLG, POLRMT, POU4F2, PPA1, PPA2, PPAT, PPIF, PPM1A, PPM1B, PPP1CC, PPP2R1A, PPP2R2A, PPP5C, PRDX1, PRDX3, PRDX4, PRDX6, PRKDC, PRMT1, PRMT5, PRPF31, PRPS1, PRSS3, PSMA5, PSMA7, PSMC1, PSMC6, PSMD1, PSMD11, PSMD14, PSMD3, PSMD7, PSME3, PSMG1, PTBP2, PTCD3, PTGR3, PTS, PUS1, PYCR1, PYCR2, PYGL, RAD50, RAN, RANBP9, RANGAP1, RARS1, RARS2, RBM10, RBM14, RBMX, REST, RIOK1, RPL11, RPL12, RPL14, RPL22, RPL23, RPL23A, RPL24, RPL27A, RPL31, RPL7, RPLP0, RPLP2, RPN1, RPN2, RPS11, RPS13, RPS14, RPS18, RPS19, RPS23, RPS25, RPS27, RPS3, RPS8, RPSA, RTN4, RUVBL1, RUVBL2, S100A7, S100A8, S100A9, SARS2, SBSN, SCYL2, SDHA, SDHB, SEC24C, SELENOO, SERPINB12, SERPINH1, SETD1A, SF3A1, SF3B1, SF3B2, SF3B3, SFPQ, SHANK2, SHMT2, SLAIN2, SLC25A13, SLC25A3, SLC25A5, SLIRP, SMC1A, SMC2, SMC4, SND1, SNRPA1, SNRPD1, SNRPD2, SNRPD3, SNRPE, SNU13, SNX1, SNX2, SOD2, SORD, SPG7, SPIN1, SPINDOC, SPR, SPRR2G, SPTAN1, SPTBN1, SRP14, SRP68, SRSF3, SSBP1, ST13, STEAP3, STIP1, STK38, STK38L, STOML2, STUB1, SUCLA2, SUCLG1, SUCLG2, SUGT1, SUMO3, SUPT16H, SUPV3L1, SYNCRIP, TAB1, TACO1, TAF4, TAGLN2, TARS1, TARS2, TBCB, TCP1, TFAM, TGM1, TGM3, TGM5, THNSL1, THRAP3, TIMM44, TKT, TLN1, TMOD3, TMPO, TNPO1, TOMM22, TOMM70, TOP2A, TOP2B, TPD52L2, TPI1, TPM3, TPP2, TRAP1, TRIM28, TRMT10C, TRRAP, TRUB1, TSFM, TTBK1, TTLL12, TUBA1A, TUBA1C, TUBB, TUBB2A, TUBB2B, TUBB4A, TUBB4B, TUBB6, TUFM, TXNRD2, U2SURP, UBA1, UBA2, UBC, UBR5, UQCRC1, UQCRC2, USP14, USP15, USP34, USP9X, VARS1, VARS2, VCL, VCP, VDAC1, VDAC2, VDAC3, VIM, VPS13D, VPS35, VWA8, WARS1, WARS2, WDR1, WDR77, XPNPEP3, XRCC5, XRCC6, YARS1, YARS2, YWHAB, YWHAE, YWHAG, YWHAQ, YWHAZ, ZG16B, ZNF268, ZNF326

Column: pone.0116726.s004.xlsx-Peptides-Unnamed_1; pone.0116726.s004.xlsx-LFQ_ratio-Unnamed_1
Caption: separately given alphabetically by gene name in S4 Table (third sheet: ‘X-ChIP enriched all’). **S3 Table**  X-ChIP method Q Exactive triplicate.Data file of the comparison of the three technical repeats of the samples prepared with the X-ChIP method measured on the Q Exactive generated by MaxQuant. In sheet 1 (“RAW”) the raw data MaxQuant analysis output is shown with two separate sheets showing the corresponding peptide count per protein (sheet 2; “Peptides”) and the LFQ values with their calculated ratios across samples (sheet 3; “LFQ ratio”). To calculate the LFQ ratio, first the average is calculated from the three technical repeats (for technical reasons TwinkleFLAG + XL is only represented by 2 repeated measurements). Whenever a protein was not identified in every single repeat, it was not considered (shown separately sorted on Twinkle-FLAG occurrence). Next to the ratio it is indicated if a change was observed (green arrow up, ≥ 2 fold increase; yellow arrow horizontal, no change; red arrow down, ≥ 2 fold decrease). The table is further sorted so that the enriched TwinkleFLAG + XL set of 366 proteins as indicated in Fig. 4 are listed first, further sorted by their level detected in TwinkleFLAG + XL IAP from ρ° cells, as follows from top to bottom: 95 proteins not detected in ρ° cells, 163 proteins with a ≥ 2-fold decrease, 8 proteins with a ≥ 2-fold increase, and 100 proteins with no change (< than 2 fold change). Please note that for calculation purposes all LFQ values of 0 have been replaced by 1E-12 to avoid division by 0.(XLSX)  Click here for additional data file
Genes (1764): AAAS, AAR2, AARS1, AARS2, AASS, ABAT, ABCB10, ABCB7, ABCD3, ABCE1, ABCF1, ABCF2, ABHD10, ABHD11, ACAA2, ACACA, ACAD10, ACAD9, ACADM, ACADS, ACADSB, ACADVL, ACAT1, ACLY, ACO2, ACOT1, ACOT13, ACOT2, ACOT7, ACOT8, ACOT9, ACP1, ACP3, ACSF2, ACSF3, ACSS1, ACSS3, ACTBL2, ACTC1, ACTG1, ACTN1, ACTN3, ACTN4, ACTR1A, ACTR2, ACTR3, ADD1, ADPRS, ADRM1, ADSL, AFG3L2, AGL, AGPAT5, AHCY, AHNAK, AHSA1, AIFM1, AIMP1, AIMP2, AIP, AK2, AK3, AKAP8L, AKR1A1, AKR7A2, AKT2, ALAS1, ALDH18A1, ALDH1B1, ALDH2, ALDH3A2, ALDH4A1, ALDH5A1, ALDH6A1, ALDH7A1, ALDH9A1, ALDOA, ALDOC, ALG5, ALKBH1, ALOXE3, ALYREF, ANKRD35, ANXA1, ANXA2, ANXA4, ANXA5, ANXA6, ANXA7, AP1B1, AP2A1, AP3B1, AP3B2, AP3D1, AP3M1, AP3S1, APOBEC3C, APOC3, APOD, AQR, ARCN1, ARF1, ARF4, ARFGAP1, ARG1, ARG2, ARHGDIA, ARHGEF1, ARHGEF2, ARIH2, ARL1, ARL2, ARMCX4, ARPC2, ARPC4-TTLL3, ARPC5L, ASNS, ASPRV1, ASS1, ATAD3A, ATAT1, ATIC, ATP1A1, ATP2A2, ATP2B1, ATP5F1A, ATP5F1B, ATP5F1C, ATP5F1D, ATP5IF1, ATP5ME, ATP5MF-PTCD1, ATP5MG, ATP5PB, ATP5PD, ATP5PO, ATP6V1A, ATP6V1B2, ATP6V1H, ATPAF1, ATPAF2, ATXN10, ATXN2L, AUH, AUP1, AURKB, AZGP1, BAG2, BAZ1A, BCAP31, BCAT2, BCCIP, BCKDHA, BCKDHB, BCKDK, BCLAF1, BCS1L, BLM, BLMH, BLOC1S2, BLVRA, BMS1, BOP1, BPHL, BPIFA1, BRIX1, BTF3, BUB3, BYSL, C1QBP, C8orf82, CA2, CACNA1D, CACYBP, CAD, CALCOCO2, CALHM4, CALML3, CALML5, CALR, CAMK2D, CAMSAP3, CAND1, CANX, CAP1, CAP2, CAPRIN1, CAPZA1, CAPZA2, CAPZB, CARS2, CASP14, CASP2, CAT, CBR3, CBR4, CCAR1, CCDC51, CCDC88A, CCT2, CCT3, CCT4, CCT5, CCT6A, CCT7, CCT8, CD2AP, CDC123, CDC37, CDC42, CDC45, CDK1, CDK2, CDK5, CDK5RAP1, CDK9, CDKN2A, CDSN, CEBPZ, CENPV, CFL1, CHCHD2, CHCHD3, CHD1, CHD4, CITED2, CKAP4, CKAP5, CKB, CLASP2, CLCC1, CLIC1, CLIP1, CLK3, CLN6, CLNS1A, CLPB, CLPP, CLPX, CLTC, CLU, CLYBL, CMAS, CNDP2, CNIH4, CNN3, CNOT1, CNP, CNTRL, COASY, COL1A1, COPA, COPB1, COPE, COPG1, COPG2, COPS3, COPS4, COQ3, COQ5, COQ6, COQ8A, COQ8B, COQ9, CORO1C, CORO7-PAM16, COX4I1, COX5A, COX5B, COX6C, CPNE1, CPNE3, CPOX, CPSF7, CPT2, CPVL, CRAT, CREBRF, CRNKL1, CRNN, CRYZ, CS, CSDE1, CSE1L, CSK, CSNK1E, CSNK2A1, CSNK2A2, CSRP2, CSTA, CTBP2, CTNNA1, CTNNB1, CTNND1, CTPS1, CTSD, CTSH, CTTN, CUL3, CUL4A, CYB5R3, CYFIP1, DAD1, DAP3, DARS1, DARS2, DBI, DBN1, DBNL, DBT, DCAF13, DCAF7, DCD, DCLK1, DCTN1, DCTN2, DCXR, DDB1, DDOST, DDRGK1, DDX1, DDX10, DDX17, DDX18, DDX19B, DDX20, DDX21, DDX23, DDX24, DDX27, DDX28, DDX39A, DDX39B, DDX3X, DDX42, DDX46, DDX47, DDX5, DDX50, DDX52, DDX54, DDX56, DDX6, DEK, DENR, DGLUCY, DHCR7, DHRS4, DHRS7B, DHTKD1, DHX15, DHX29, DHX30, DHX37, DHX40, DHX57, DHX9, DIABLO, DIAPH1, DIMT1, DIS3, DLAT, DLD, DLST, DMAC2L, DMBT1, DNAAF5, DNAJA1, DNAJA2, DNAJA3, DNAJB11, DNAJB6, DNAJC11, DNAJC19, DNAJC2, DNAJC7, DNLZ, DNM1L, DNM2, DNTTIP2, DOCK4, DPCD, DPM1, DPY19L1, DPYSL2, DPYSL3, DPYSL5, DQX1, DRC3, DRG1, DSC1, DSC3, DSG1, DSG3, DSG4, DSP, DST, DSTN, DTD1, DTYMK, DUSP14, DYNC1H1, DYNC1LI1, E2F7, EARS2, ECH1, ECHDC1, ECHS1, ECI1, ECI2, ECM1, ECPAS, EDF1, EEF1A1, EEF1A2, EEF1B2, EEF1D, EEF1E1, EEF1G, EEF2, EFTUD2, EHBP1, EIF2AK2, EIF2AK3, EIF2B1, EIF2S1, EIF2S2, EIF2S3, EIF3A, EIF3B, EIF3C, EIF3D, EIF3E, EIF3F, EIF3G, EIF3H, EIF3I, EIF3K, EIF3L, EIF3M, EIF4A1, EIF4A3, EIF4B, EIF4G1, EIF4G2, EIF4H, EIF5, EIF5A, EIF5B, EIF6, ELAC2, ELAVL1, ELMO2, ELOVL5, EMD, EML4, ENO1, ENO3, EPB41, EPB41L2, EPB41L3, EPPK1, EPRS1, ERAL1, ERH, ERLIN1, ERLIN2, ERO1A, ESD, ESYT1, ESYT2, ETF1, ETFA, ETFB, ETFDH, EWSR1, EXOC1, EXOC4, EZR, FABP4, FABP5, FAF2, FAHD1, FAHD2A, FAM120A, FAM162A, FAM50A, FANCI, FAR1, FARP1, FARS2, FARSA, FARSB, FASN, FASTKD1, FASTKD2, FASTKD3, FASTKD4, FASTKD5, FBL, FDPS, FDXR, FECH, FEN1, FH, FHL1, FKBP1A, FKBP3, FKBP4, FKBP5, FKBP8, FLAD1, FLNA, FLNB, FLOT1, FLOT2, FMC1-LUC7L2, FOXRED1, FPGS, FRYL, FSCN1, FTSJ3, FUBP1, FUBP3, FUS, FXN, FXR1, FXR2, FYCO1, G3BP1, GADD45GIP1, GALK1, GANAB, GAPDH, GAPVD1, GART, GATB, GATC, GCAT, GCDH, GCLM, GCN1, GCSH, GDI2, GEMIN4, GEMIN5, GFM1, GFM2, GFPT1, GGCT, GIGYF2, GIPC1, GLDC, GLMN, GLRX3, GLRX5, GLS, GLUD1, GLUL, GNAS, GNB2, GNL2, GNL3, GOT1, GOT2, GPD2, GPI, GPRIN2, GPT2, GPX1, GRHPR, GRPEL1, GRPEL2, GRSF1, GRWD1, GSDMA, GSK3A, GSK3B, GSPT1, GSR, GSTK1, GSTO1, GTF2H4, GTF2I, GTPBP1, GTPBP10, GTPBP3, GTPBP4, GTPBP6, GTPBP8, GUF1, H1-2, H1-4, H1-5, H2AC6, H2AX, H2AZ1, H2BC17, H2BC18, HACD3, HACE1, HADH, HADHA, HADHB, HAGH, HAL, HARS2, HAT1, HBB, HBS1L, HCFC1, HDAC1, HDAC9, HDHD5, HDLBP, HEATR1, HEPHL1, HERC5, HGS, HIBADH, HIBCH, HIGD1A, HINT1, HINT2, HK1, HK2, HMGA1, HMGB1, HMGCL, HNRNPA0, HNRNPA1, HNRNPA2B1, HNRNPA3, HNRNPAB, HNRNPC, HNRNPD, HNRNPF, HNRNPH1, HNRNPH3, HNRNPK, HNRNPL, HNRNPM, HNRNPR, HNRNPU, HNRNPUL2, HP1BP3, HPRT1, HSCB, HSD17B10, HSD17B12, HSD17B4, HSD17B7, HSD17B8, HSDL1, HSDL2, HSP90AA1, HSP90AB1, HSP90B1, HSPA14, HSPA4, HSPA4L, HSPA5, HSPA8, HSPA9, HSPB1, HSPD1, HSPE1, HSPH1, HTRA2, HUNK, HUWE1, HYOU1, IARS1, IARS2, IBA57, IDE, IDH2, IDH3A, IDH3B, IDH3G, IDI1, IFIT5, IGF2BP1, IGF2BP2, IGF2BP3, IL38, ILF2, ILF3, IMMT, IMP4, IMPDH2, INA, INF2, INTS4, INTS7, IPO11, IPO4, IPO5, IPO7, IPO8, IPO9, IQCN, IQGAP1, IQGAP2, IRS4, ISCA1, ISCU, ISOC1, ISOC2, ITPR3, IVD, IVNS1ABP, JAK1, JCHAIN, JMJD7-PLA2G4B, JUP, KARS1, KATNA1, KCTD12, KDM1A, KGD4, KHDRBS1, KHDRBS3, KHSRP, KIF11, KIF22, KIF2C, KIF5B, KIFBP, KLC1, KLC2, KLC4, KLK10, KLK3, KLK7, KNDC1, KPLCE, KPNA2, KPNA6, KPNB1, KPRP, KRT18, KRT2, KYAT3, L2HGDH, LAGE3, LANCL1, LAP3, LARP1, LARS1, LARS2, LAS1L, LBR, LCN1, LCP1, LDHA, LDHB, LETM1, LGALS3, LGALS3BP, LGALSL, LHX5, LIG3, LIMA1, LMNA, LMNB1, LMNB2, LOC100288966, LONP1, LPCAT1, LRPPRC, LRRC15, LRRC31, LRRC40, LRRC47, LRRC59, LRRK2, LTF, LTN1, LYPLA1, LYPLAL1, LYRM2, LYRM4, LYRM7, LYZ, MACF1, MACROD1, MACROH2A1, MACROH2A2, MAGED1, MAP1B, MAP2K1, MAP2K2, MAP2K3, MAP3K7, MAP4, MAPK1, MAPRE1, MAPRE2, MARS2, MAT2A, MAT2B, MATR3, MCAT, MCCC1, MCCC2, MCM2, MCM3, MCM4, MCM5, MCM6, MCM7, MDH1, MDH2, MDN1, ME2, MED23, MEF2C, MELK, METTL15, METTL17, MIF, MIPEP, MKI67, MLH1, MMAB, MMS19, MMUT, MOB2, MOCS1, MON2, MOV10, MPST, MRM1, MRM3, MRPL1, MRPL10, MRPL11, MRPL12, MRPL13, MRPL14, MRPL15, MRPL17, MRPL18, MRPL19, MRPL2, MRPL20, MRPL21, MRPL22, MRPL23, MRPL24, MRPL27, MRPL28, MRPL3, MRPL30, MRPL32, MRPL37, MRPL38, MRPL39, MRPL4, MRPL40, MRPL41, MRPL43, MRPL44, MRPL45, MRPL46, MRPL47, MRPL48, MRPL49, MRPL50, MRPL51, MRPL53, MRPL55, MRPL58, MRPL9, MRPS10, MRPS11, MRPS12, MRPS14, MRPS15, MRPS16, MRPS17, MRPS18B, MRPS2, MRPS21, MRPS22, MRPS23, MRPS24, MRPS25, MRPS26, MRPS27, MRPS28, MRPS30, MRPS31, MRPS33, MRPS34, MRPS35, MRPS5, MRPS6, MRPS7, MRPS9, MRRF, MRTO4, MSH2, MSH3, MSH6, MSN, MT-CO2, MTA2, MTAP, MTERF1, MTERF3, MTERF4, MTFMT, MTFP1, MTG1, MTHFD1, MTHFD1L, MTHFD2, MTIF2, MTO1, MTPAP, MTRF1, MTRF1L, MUC16, MYBBP1A, MYH10, MYH14, MYH9, MYL12B, MYL6, MYO19, MYO1B, MYO1C, MYO1D, MYO5B, MYO6, MYT1, NAA10, NAA15, NAA25, NACA, NAE1, NAIP, NAMPT, NAP1L1, NAPA, NARS1, NARS2, NAT10, NAXE, NBPF3, NCAPD2, NCAPD3, NCAPG, NCAPH, NCCRP1, NCLN, NCOA5, NDRG1, NDRG3, NDUFA10, NDUFA12, NDUFA13, NDUFA2, NDUFA5, NDUFA6, NDUFA7, NDUFA9, NDUFAF2, NDUFAF3, NDUFAF4, NDUFAF5, NDUFAF7, NDUFB10, NDUFB5, NDUFB8, NDUFB9, NDUFS1, NDUFS2, NDUFS3, NDUFS6, NDUFS7, NDUFS8, NDUFV1, NDUFV2, NDUFV3, NEFL, NEK9, NFS1, NIP7, NIPSNAP1, NIPSNAP2, NIPSNAP3A, NIT2, NKRF, NLN, NLRC3, NLRX1, NMD3, NME1, NME3, NME4, NME6, NNT, NOA1, NOC2L, NOC3L, NOL9, NOM1, NONO, NOP2, NOP56, NOP58, NPEPPS, NPM1, NPM3, NSA2, NSDHL, NSF, NSMCE1, NSUN2, NSUN4, NT5C2, NT5DC2, NT5DC3, NTPCR, NUBPL, NUCLEOLIN, NUDC, NUDT1, NUDT19, NUDT21, NUMA1, NUP107, NUP155, NUP160, NUP205, NUP93, NXF1, NXT1, OAT, OBSCN, OCRL, ODR4, OGDH, OLA1, OR4D6, ORC5, OTUB1, OXCT1, OXNAD1, OXSM, OXSR1, P4HB, PA2G4, PABPC1, PABPC4, PADI3, PAFAH1B1, PAICS, PANK4, PARK7, PARP1, PARS2, PAWR, PBRM1, PC, PCBP1, PCBP2, PCCA, PCCB, PCID2, PCK2, PCMT1, PCNA, PDAP1, PDCD11, PDCD5, PDCD6IP, PDE12, PDHA1, PDHB, PDHX, PDIA3, PDIA4, PDIA6, PDK1, PDK2, PDK3, PDLIM1, PDP1, PDPR, PDS5B, PDSS1, PDSS2, PDXP, PEBP1, PEG10, PELO, PES1, PFDN2, PFDN4, PFDN5, PFKFB3, PFKL, PFKM, PFKP, PFN1, PFN2, PGAM5, PGD, PGK1, PGLS, PGRMC1, PHB1, PHB2, PHGDH, PHIP, PI4KA, PIGK, PIK3CA, PIN1, PIN4, PIP, PIP4K2B, PIP5K1C, PITPNB, PITRM1, PKM, PKN2, PKP1, PKP2, PKP3, PLA2G4E, PLAA, PLCD1, PLEC, PLOD1, PLS3, PMPCA, PMPCB, PNO1, PNPT1, POF1B, POLD1, POLD2, POLDIP2, POLG, POLG2, POLR2A, POLR2B, POLR2G, POLR2H, POLRMT, PPA1, PPA2, PPAN-P2RY11, PPHLN1, PPIA, PPIB, PPID, PPIF, PPL, PPM1A, PPM1B, PPM1F, PPOX, PPP1CC, PPP1R12A, PPP2R1A, PPP2R2A, PPP5C, PPT1, PPTC7, PRAF2, PRDX1, PRDX2, PRDX3, PRDX4, PRDX5, PRDX6, PREP, PREPL, PRKACA, PRKACB, PRKAG1, PRKAR1A, PRKDC, PRMT1, PRMT5, PRMT6, PRORP, PRPF19, PRPF31, PRPF38A, PRPF4, PRPF6, PRPF8, PRPS2, PRPSAP1, PRPSAP2, PRSS3, PSAT1, PSMA3, PSMA4, PSMA5, PSMA6, PSMA7, PSMB1, PSMB3, PSMB6, PSMC1, PSMC2, PSMC3, PSMC4, PSMC5, PSMC6, PSMD1, PSMD11, PSMD12, PSMD14, PSMD2, PSMD3, PSMD4, PSMD6, PSMD7, PSMD8, PSME3, PSMG1, PSPC1, PTBP1, PTBP2, PTCD2, PTCD3, PTDSS1, PTGR1, PTGR3, PTMA, PTRH2, PTS, PURA, PUS1, PUSL1, PYCR1, PYCR2, PYCR3, PYGB, PYGL, QNG1, QPCTL, QRSL1, QTRT1, QTRT2, RAB10, RAB11B, RAB11FIP1, RAB13, RAB14, RAB18, RAB21, RAB3GAP2, RAB5A, RAB5C, RAB7A, RAB8A, RACK1, RAD21, RAD50, RADIL, RALY, RAN, RANBP1, RANBP2, RANGAP1, RARS1, RARS2, RBBP4, RBBP7, RBFA, RBFOX2, RBM10, RBM12B, RBM14, RBM14-RBM4, RBM15, RBM28, RBM34, RBM39, RBMX, RBMXL1, RCC1, RCC1L, RCC2, RCL1, RCN2, RDH11, RECQL, RER1, RFC1, RFC3, RGN, RHEB, RIOK1, RIOK2, RIOX1, RNGTT, RNH1, RO60, RPA1, RPA3, RPAP1, RPAP3, RPF1, RPF2, RPL10, RPL10A, RPL11, RPL12, RPL13, RPL13A, RPL14, RPL15, RPL18, RPL18A, RPL19, RPL21, RPL22, RPL23, RPL23A, RPL24, RPL26, RPL27, RPL27A, RPL28, RPL29, RPL3, RPL30, RPL31, RPL32, RPL34, RPL35A, RPL36, RPL36A-HNRNPH2, RPL4, RPL5, RPL6, RPL7, RPL7A, RPL7L1, RPL8, RPL9, RPLP0, RPLP1, RPLP2, RPN1, RPN2, RPP30, RPS10, RPS11, RPS12, RPS13, RPS14, RPS15, RPS15A, RPS16, RPS18, RPS19, RPS2, RPS20, RPS21, RPS23, RPS24, RPS25, RPS27, RPS27A, RPS27L, RPS28, RPS3, RPS3A, RPS4X, RPS5, RPS6, RPS6KA3, RPS7, RPS8, RPS9, RPSA, RPUSD3, RSAD1, RSL1D1, RSL24D1, RTN3, RTN4, RTN4IP1, RTRAF, RUVBL1, RUVBL2, S100A10, S100A14, S100A2, S100A7, S100A8, S100A9, SAE1, SAFB, SAMM50, SAR1B, SARS2, SATB1, SBSN, SCAMP3, SCFD1, SCGB1D2, SCIN, SCN10A, SCO1, SCYL2, SDHA, SDHAF1, SDHAF3, SDHB, SEC16A, SEC22B, SEC24C, SEC31A, SEC61A1, SEC63, SELENBP1, SELENOO, SEMG1, SENP1, SENP3, SERBP1, SERPINA12, SERPINB12, SERPINB13, SERPINB3, SERPINB5, SERPINH1, SET, SF3A1, SF3A3, SF3B1, SF3B2, SF3B3, SF3B4, SFN, SFPQ, SFXN1, SFXN3, SFXN4, SH3GL1, SHMT2, SHPK, SIRT3, SIRT5, SKIC2, SKIC3, SKP2, SLAIN2, SLC16A1, SLC1A5, SLC25A1, SLC25A10, SLC25A11, SLC25A13, SLC25A21, SLC25A3, SLC25A4, SLC25A5, SLC25A6, SLIRP, SLTM, SMARCA4, SMARCA5, SMC1A, SMC2, SMC3, SMC4, SMC6, SMCHD1, SMS, SNAPIN, SND1, SNIP1, SNRNP200, SNRNP70, SNRPA, SNRPA1, SNRPB, SNRPB2, SNRPD1, SNRPD2, SNRPD3, SNRPE, SNRPF, SNU13, SNX1, SNX2, SOD2, SON, SORD, SPIN1, SPIN2B, SPINDOC, SPR, SPRR2A, SPRR2B, SPTAN1, SPTBN1, SPTBN2, SPTLC1, SQOR, SRM, SRP14, SRP54, SRP68, SRP72, SRPK2, SRPRA, SRPRB, SRRM2, SRRT, SRSF1, SRSF12, SRSF2, SRSF3, SRSF7, SRSF9, SSB, SSBP1, SSR3, SSR4, SSRP1, ST13, STAT1, STAT3, STATH, STAU1, STIP1, STK25, STK38, STK38L, STMN1, STOML2, STRAP, STT3A, STUB1, STX7, SUB1, SUCLA2, SUCLG1, SUCLG2, SUGT1, SULT1A1, SUMO3, SUPT16H, SUPT5H, SUPV3L1, SURF4, SYNCRIP, TAB1, TACO1, TAF4, TAF5, TAF6, TAGLN2, TARDBP, TARS1, TARS2, TBCA, TBCB, TBCD, TCHH, TCP1, TDO2, TECR, TEFM, TES, TEX10, TEX15, TF, TFAM, TFB1M, TFB2M, TGM1, TGM3, THEM4, THNSL1, THOC2, THOP1, THRAP3, TIAL1, TIMM13, TIMM21, TIMM23, TIMM29, TIMM44, TIMM50, TIPRL, TKT, TLE3, TLN1, TM9SF3, TMED10, TMEM165, TMEM33, TMLHE, TMOD3, TMPO, TMSB10, TMSB4X, TMT1A, TNPO1, TNPO3, TOMM22, TOMM34, TOMM40, TOMM70, TOP1, TOP2A, TOP2B, TOP3A, TOR1AIP1, TP53, TPD52L2, TPI1, TPM1, TPM3, TRA2A, TRA2B, TRABD, TRAP1, TRIM21, TRIM25, TRIM27, TRIM28, TRIM4, TRIP13, TRMT1, TRMT10C, TRMT11, TRMT112, TRMT13, TRMT1L, TRMT2B, TRMT5, TRMT61B, TRMU, TRNT1, TRUB1, TSEN2, TSFM, TSLIG3B, TST, TTBK1, TUBA1A, TUBA1C, TUBA4A, TUBB, TUBB2A, TUBB2B, TUBB3, TUBB4A, TUBB4B, TUBB6, TUBG1, TUBGCP2, TUBGCP3, TUFM, TWF1, TXN, TXN2, TXNDC17, TXNRD1, TXNRD2, U2SURP, UBA1, UBAP2L, UBE2E1, UBE2NL, UBE3C, UBR2, UBR4, UCHL1, UFL1, UFSP2, UGDH, UPF1, UQCRC1, UQCRC2, UQCRFS1, URB1, USO1, USP10, USP14, USP15, USP5, USP7, USP9X, UTP18, UTP6, VARS1, VARS2, VAT1, VBP1, VCL, VCP, VDAC1, VDAC2, VDAC3, VIM, VPS16, VPS35, VPS4A, VPS51, VPS52, VRK1, VRK3, VSIG8, VWA8, WARS1, WARS2, WASHC4, WDR1, WDR3, WDR37, WDR77, WNT3, XAB2, XPNPEP3, XPO1, XPO5, XPO7, XPOT, XRCC5, XRCC6, XRN2, YARS1, YARS2, YBEY, YBX1, YIPF5, YOD1, YTHDC1, YTHDF2, YWHAB, YWHAE, YWHAG, YWHAH, YWHAQ, YWHAZ, ZC3HAV1, ZDBF2, ZFHX3, ZG16B, ZNF326, ZNF608, ZNF622, ZRANB1, ZRANB3, ZW10, ZYX
